Paper: PMC8921516
Source: Rummagene, which extracts columns of genes from supplementary tables. Genes are given as human symbols even where the study used another organism, and not in the table's order.

Column: 41467_2022_Article_28903.nxml--Non-TO
Caption: in TBBCs from PM and lesion regions of two TO donors (TO-01, stage I; TO-0**2**)  Top 20 most enriched TF motifs in Non-TO and TO-derived basal cellsTranscription factorFRA1BATFATF3JUNBFRA2AP-1FOSL2JUN-AP1EHFELF3ELF5ELF4ETS1GRHL2ERGETV1SPDEFETV2GABPARUNX
Genes (13): ATF3, FOXM1, SIX2, JUNB, BATF, FOSL2, TEAD4, ARHGAP24, FOXA1, FOSL1, SIX1, TEAD1, NF1

Column: 41467_2022_Article_28903.nxml--Unnamed_3
Genes (16): GABPA, EHF, JUNB, FOSL2, SPDEF, ATF3, ELF5, ETV1, ETV2, ELF4, ETS1, ELF3, GRHL2, ERG, BATF, FOSL1
